Paper: PMC11847930
Source: Rummagene, which extracts columns of genes from supplementary tables. Genes are given as human symbols even where the study used another organism, and not in the table's order.

Column: 41420_2025_2354_MOESM3_ESM.csv--Unnamed_0
Genes (219): ARID3A ASCL1 ATF3 ATF4 ATF5 ATOH1 BACH2 BARX2 BATF BATF3 BCL11B BCL3 BCLAF1 BHLHE40 CD59 CDX2 CEBPA CEBPB CEBPD CEBPG CREB3 CREB3L1 CREB3L2 CREB3L4 CREB5 CREBL2 CREM CRX CTNNB1 DBP DDIT3 DLX3 E2F1 E2F2 E2F3 E2F7 E2F8 EGR1 EGR2 EGR3 EGR4 EHF ELF1 ELK3 ELK4 EMX2 ETS1 ETS2 ETV4 ETV6 ETV7 EVX2 EZH2 FEV FLI1 FOS FOSB FOSL1 FOSL2 FOXA1 FOXA2 FOXA3 FOXC1 FOXF1 FOXI1 FOXJ2 FOXO1 FOXP1 FOXP3 FOXP4 GATA1 GATA2 GATA3 GLI1 GLI3 GRHL2 GTF2F1 HDAC2 HEYL HIC1 HIVEP2 HNF4A HOXA10 HOXA13 HOXA9 HOXB13 HOXB7 HOXC11 HOXC8 HOXD11 HSF1 IKZF1 IRF1 IRF2 IRF4 IRF6 IRF7 IRF8 ISL1 JDP2 JUN JUNB JUND KDM5A KLF10 KLF2 KLF3 KLF4 KLF5 KLF6 LEF1 LHX2 LHX4 LHX6 LMX1B LTF MAFA MAFB MAFF MAFK MAZ MEF2A MEF2C MEIS1 MEOX2 MSX2 MYBL1 MYC MYCN MZF1 NELFE NEUROD1 NEUROD2 NFE2L2 NFIA NFKB1 NFKB2 NHLH2 NR1H4 NR1I3 NR2F2 NR2F6 ONECUT2 OTX1 PDX1 POU2F3 PRDM1 RAD21 RARB RARG REL RELA RELB REST RFX2 RFX6 RUNX1 RUNX2 RUNX3 RXRA SIX1 SMAD1 SMAD3 SMARCA4 SMARCB1 SMC3 SOX17 SOX18 SOX21 SOX4 SOX7 SOX9 SP4 SP6 SPI1 SPIB SREBF1 SREBF2 SRF STAT1 STAT3 STAT5A STAT6 TAF7 TAL1 TBL1XR1 TBX21 TCF12 TCF4 TCF7L1 TCF7L2 TEAD4 TFAP2A TFDP1 TFF3 TP63 TP73 TRPS1 TWIST2 UBTF UNCX USF2 VDR VEZF1 XBP1 YBX1 YY1 ZBTB35 ZBTB7A ZC3H11A ZNF205 ZNF217 ZNF287 ZNF521 ZNF580 ZNF619 ZNF624 ZNF711 ZNF91

Column: 41420_2025_2354_MOESM4_ESM.txt--target_gene
Genes (614): AASS ABCA1 ABCG1 ABHD2 ABHD5 ACCS ACE ACLY ACP3 ACSL1 ACSL3 ACSL5 ADAM10 ADIPOR2 ADM2 ADNP2 AGA AGTRAP AK3 AKT1 ALDH6A1 ALG1 ALG10 ALG10B ALG2 ALOX15B AMOTL1 ANGEL2 ANKRD16 ANKRD29 ANKRD9 ANO7 ANPEP AP1B1 AP5Z1 APLP2 APPL2 ARAP3 ARFGEF2 ARHGAP6 ARL10 ARMCX3 ARMCX4 ARMCX6 ASTN2 ATG2B ATP2C1 ATP6AP2 ATP6V1A ATP6V1B2 ATP6V1C1 ATP8B1 ATP8B2 ATR B3GNT5 BASP1 BCL2L2 BIN1 BMPR2 BNIP1 BNIP3 BNIP3L BPNT2 BRD1 BTBD8 C1orf210 C5orf15 C9orf152 CA5B CAB39 CACNA2D1 CACNA2D2 CACNB2 CADM4 CADPS2 CANT1 CANX CAP1 CAPN13 CASP7 CAST CASZ1 CATSPER2 CBFA2T2 CBFA2T3 CC2D1B CCDC152 CCDC47 CCPG1 CD38 CD46 CD58 CDAN1 CDCP1 CDH1 CDH26 CDS1 CEACAM6 CEL CFAP418 CHPF CHRM1 CHRNA2 CILK1 CLCA4 CLCC1 CLCN5 CLCN6 CLDN12 CLSTN1 CNDP2 CNPPD1 COA6 COLEC12 CORO2A CPLX3 CPM CPOX CPVL CREBL2 CSDE1 CSRP2 CST3 CTBS CTCF CTDSP1 CTNNA1 CUX1 CWH43 CYB561 CYYR1 DBI DDAH1 DDR1 DEF6 DEGS1 DEPDC5 DGKA DGKD DHCR24 DHCR7 DHRS7 DHTKD1 DHX30 DIPK1A DIS3 DMXL1 DNAJB12 DNAJC13 DPAGT1 DSG2 DSP DYNC1LI2 DYNLT3 EAF2 EDEM1 EFCAB7 EIF4G1 EIF5B ELFN2 ELMO2 ELOVL5 ELOVL7 EMILIN2 EMP2 ENAM ENDOD1 ENTPD5 ENTPD6 EPB41L4A EPN3 ERBB2 ERBB3 ERBIN ERC1 ERGIC1 ERLEC1 ERLIN2 ERMP1 ESR1 ESRP1 ESRRG EXOC6 F5 FADS1 FADS2 FAM111A FAM168A FAM174A FAM177A1 FAM177B FAM181B FAM3D FAM50B FAM91A1 FASN FBXL3 FBXO30 FHOD1 FKBP11 FKBP5 FNDC3B FOXA1 FSTL1 FXYD3 FZD4 FZD6 FZD8 GABRG3 GALT GBA1 GFPT1 GHDC GJB5 GLB1 GLG1 GLUD1 GMPPB GNL3 GNMT GNS GPR107 GPR173 GRB10 GREB1 GRHL2 GTF3C1 H2AJ H2BC21 H2BC5 HEXB HGD HGSNAT HLA-C HMG20A HMGCS1 HMGN5 HOMER2 HOXB13 HSF4 HYOU1 IGF2BP2 IGF2R IL1RAP IL20RB ING2 INHBB INSIG1 IQCE IRX3 ITGA6 ITPKB JAK2 KBTBD11 KCNK3 KCNK6 KDELR2 KIF13B KIF1A KIF5B KLF15 KLHL20 KLHL3 LAMB2 LAMC1 LAMP2 LAT2 LDLR LDLRAD3 LFNG LGR4 LIFR LIMD1 LIN7C LMF2 LPAR3 LRG1 LRIG1 LRP10 LRP5 LRRC26 LSAMP LY86 MAN1C1 MAN2C1 MAP3K6 MARS2 MBTPS1 MERTK MFAP3L MGST1 MIA3 MID1IP1 MID2 MIDN MINPP1 MIOS MLYCD MMUT MNT MPI MR1 MSMO1 MTHFR MTM1 MTMR10 MTMR2 MTPAP MUC12 MUC3A MYCBP2 MYO1C NADSYN1 NAGLU NAMPT NAT1 NBEAL2 NCSTN NDRG1 NECTIN3 NEK4 NET1 NFKB2 NHERF2 NHS NHSL3 NIBAN1 NIBAN2 NIPAL3 NLGN4Y NOL6 NPC1 NRARP NRBP2 NUDT12 OLFM3 OLFM4 OPHN1 OR51E1 OS9 OSBPL2 OSTM1 P4HA1 PAK6 PALMD PANK3 PAPLN PARM1 PATJ PBXIP1 PC PCDH1 PCSK2 PCYOX1 PCYT1A PCYT2 PDCD4 PDCD6IP PDIA4 PDIA5 PDP2 PDZD8 PECR PEX13 PGAP6 PHAF1 PHC3 PHGDH PIGK PIK3CA PIK3R4 PIM3 PIP4K2C PITPNA PITRM1 PJA2 PLA2G1B PLA2G2A PLA2G3 PLAT PLCB1 PLCD1 PLCG2 PLD6 PLEC PLEKHH1 PLOD1 PLPP6 PLXNB2 POTEH PPARA PPM1K PPP1R13B PPP1R3B PPP2R5A PRDM15 PRDM8 PRKAR2A PRKCSH PROM2 PROS1 PRSS8 PRUNE2 PRXL2A PSAP PSD4 PSMD1 PTN PTPRF PTPRN2 PXDN PXMP4 PYGB RAB18 RAB22A RAB5A RAD52 RADX RALB RALGAPA2 RAPGEFL1 RASEF RASSF8 RBL2 RCAN3 RDH11 REEP3 REEP5 RFESD RGS12 RHCG RHOQ RIGI RIOK3 RIT1 RNF103 RNF149 RNF6 RNFT1 RPF2 RPN1 RRAS RRBP1 RUFY2 RUSF1 S100P SACK1A SAR1B SARAF SAT1 SC5D SCAMP3 SCARB2 SCD SCUBE3 SEC22C SEC23B SEC24B SEC61A1 SEMA3C SEPHS2 SERF2 SERGEF SERINC5 SERPINB5 SGK1 SGMS1 SH3BP4 SHROOM3 SHTN1 SIAE SIDT2 SIL1 SIX5 SKIC3 SLC12A4 SLC17A5 SLC18A2 SLC20A1 SLC22A3 SLC23A1 SLC25A1 SLC26A2 SLC2A12 SLC30A4 SLC31A1 SLC33A1 SLC35A2 SLC35A3 SLC35E1 SLC36A1 SLC38A10 SLC39A10 SLC39A7 SLC44A4 SLC45A3 SLC49A4 SLC50A1 SLC61A1 SLC7A1 SLC9A2 SLC9A7 SLC9D1 SLMAP SMAD7 SMARCA2 SMCR8 SMIM14 SNTB2 SNX25 SNX33 SOAT1 SORD SOX7 SP6 SPG11 SPTBN2 SPTLC1 SQSTM1 SRBD1 SRD5A3 SREBF1 SREBF2 SSH3 STAM STAT1 STAT5B STAT6 STEAP2 STIM1 STT3A STXBP3 STYK1 SURF4 SYNJ2 SYT7 SYTL2 TACC1 TACC2 TAPBP TBC1D23 TBL1XR1 TBX6 TCEAL9 TDRD7 TGFBR1 TGOLN2 THUMPD2 TIMM10B TM2D2 TM9SF4 TMBIM1 TMBIM6 TMCO4 TMED5 TMED7 TMEM125 TMEM167B TMEM178B TMEM192 TMEM214 TMEM33 TMEM39A TMEM42 TMEM63B TMEM79 TMEM87A TMF1 TMPRSS11E TMPRSS4 TMTC2 TMX2 TPP1 TRAM1 TRAPPC13 TRIM2 TRIM23 TRIM3 TRIP12 TRNT1 TRPV6 TSPAN9 TTC39C TUBGCP3 TUNAR TUSC3 TXNDC16 UBE2Q2 UBR3 UEVLD UGCG UGGT1 UHRF2 WDR6 YIPF1 ZBTB38 ZBTB42 ZCCHC24 ZDHHC5 ZFHX3 ZHX2 ZMYM6 ZNF217 ZNF25 ZNF268 ZNF275 ZNF354C ZNF395 ZNF532 ZNF589 ZNF684 ZNF697 ZNF772 ZNF783
